Source: Rummagene, which extracts columns of genes from supplementary tables. Genes are given as human symbols even where the study used another organism, and not in the table's order.

Genes (6): CDH1, CLDN1, GPX4, IL10, IL6, SLC7A11
Column: ZJOM_17_2599607.nxml-Table_1-Gene

Paper: PMC12720614
